Paper: PMC11434218 (part 2 of 3)
Source: Rummagene, which extracts columns of genes from supplementary tables. Genes are given as human symbols even where the study used another organism, and not in the table's order.

Column: ADVS-11-2402457-s004.xlsx-down_regulated_gene-Gene_Symbol
Genes (2407): A1BG, A2ML1, AADAT, AANAT, AARD, AASS, ABAT, ABCA1, ABCA12, ABCA8, ABCG4, ABHD1, ABHD8, ABI3BP, ABLIM3, ACAT2, ACBD7, ACER2, ACKR2, ACOT7, ACP5, ACP7, ACRBP, ACSF2, ACSL6, ACSM1, ACSM3, ACSS1, ACSS2, ACTA2, ACTN1, ADAM11, ADAM19, ADAM21, ADAM28, ADAM32, ADAMTS13, ADAMTS14, ADAMTS17, ADAMTS2, ADAMTS7, ADAP2, ADCY1, ADGRE3, ADGRF4, ADGRG7, ADGRL2, ADHFE1, ADIPOQ, ADPRM, ADRA1D, ADTRP, AFAP1L1, AFAP1L2, AGAP1, AGBL1, AHDC1, AHNAK, AHNAK2, AJAP1, AK7, AK8, AKAP12, AKAP3, ALDH1A3, ALDH1L1, ALDH1L2, ALDH3B2, ALDOC, ALOXE3, ALS2CL, AMT, AMZ1, ANGPT2, ANGPT4, ANKDD1A, ANKK1, ANKRA2, ANKRD2, ANKRD24, ANKRD29, ANKRD30BL, ANKRD34B, ANKRD35, ANKRD45, ANKRD6, ANKRD65, ANKUB1, ANO4, ANO9, ANOS1, ANPEP, ANTXR2, ANXA2, ANXA6, AP1M2, APBB1, APBB2, APCDD1, APCDD1L, APLN, APOBEC3F, APOBEC3G, APOC1, APOD, APOE, APOLD1, AREG, ARHGAP10, ARHGAP22, ARHGAP24, ARHGAP25, ARHGAP26, ARHGAP29, ARHGAP30, ARHGAP40, ARHGAP44, ARHGEF25, ARHGEF28, ARHGEF37, ARHGEF6, ARID3A, ARID3B, ARL10, ARL15, ARL4C, ARMC12, ARMCX1, ARMCX3, ARMCX4, ARMH4, ARPIN, ARRDC1, ARRDC4, ARSD, ARSI, ARTN, ARVCF, AS3MT, ASAH2, ASAP3, ASB1, ASB18, ASCL2, ASDURF, ASGR1, ASPHD2, ASPRV1, ATG16L2, ATG9B, ATP10A, ATP12A, ATP1B2, ATP2C2, ATP6V0A4, ATP8B1, ATP8B2, ATRN, ATXN3, AUTS2, AZGP1, AZIN2, B3GALT4, B3GNT5, B3GNT7, B3GNT8, B4GALNT2, B4GALNT3, B4GALT6, BACH2, BBS12, BBS5, BCAM, BCAS4, BCHE, BCL11B, BCL2A1, BCL2L1, BEAN1, BEST2, BEX2, BEX4, BFSP1, BHLHA15, BHMT, BHMT2, BICDL2, BLNK, BMI1, BMP7, BMPR2, BNC1, BNIP5, BNIPL, BOK, BOLA1, BRSK1, BSPRY, BTBD8, BTG2, BTNL9, C10orf95, C14orf39, C14orf93, C17orf100, C17orf107, C17orf113, C18orf54, C19orf18, C19orf81, C19orf84, C1QL4, C1orf115, C1orf116, C1orf21, C1orf210, C1orf54, C20orf96, C22orf23, C2CD4C, C2orf66, C2orf72, C4B_2, C5orf63, C6orf132, C6orf15, C6orf52, C7orf57, C8orf48, CA12, CA14, CA2, CA3, CABYR, CACNA2D2, CACNB1, CACNB3, CACNG1, CACNG4, CACNG7, CADM1, CADM3, CADPS, CALCOCO1, CALCRL, CALHM6, CAMK2B, CAMK2D, CAMK2N1, CAMKV, CAMLG, CAMP, CAMSAP3, CAPN14, CAPN3, CAPN5, CAPNS2, CAPS, CARD18, CARF, CASTOR1, CASZ1, CATSPERB, CATSPERG, CAVIN2, CBARP, CBLC, CBS, CC2D2A, CCBE1, CCDC106, CCDC13, CCDC136, CCDC149, CCDC170, CCDC181, CCDC191, CCDC24, CCDC28B, CCDC3, CCDC63, CCDC69, CCDC71L, CCDC74A, CCDC74B, CCDC8, CCDC9B, CCL20, CCN1, CCN2, CCNA1, CCNB3, CCND2, CCNG2, CCNI, CCNJL, CCR4, CCR7, CCT6B, CD14, CD164L2, CD1D, CD200, CD24, CD247, CD27, CD274, CD302, CD4, CD40, CD52, CD72, CD74, CD79A, CD82, CDC42EP3, CDC42EP5, CDC50B, CDH1, CDH10, CDH11, CDH18, CDH20, CDH26, CDH3, CDH4, CDHR1, CDK20, CDK5R1, CDKL2, CDKN1A, CDKN2A, CDNF, CDRT15L2, CDRT4, CDSN, CEACAM1, CEACAM19, CEACAM20, CEBPD, CEL, CELF2, CEMIP, CEP15, CERCAM, CERS1, CERS3, CERS4, CERS6, CES1, CFAP184, CFAP251, CFAP263, CFAP300, CFAP91, CFLAR, CGB7, CGGBP1, CGN, CGNL1, CGREF1, CHAC1, CHAD, CHD5, CHFR, CHGB, CHP2, CHRDL1, CHRNB1, CHST1, CHST4, CHST6, CIART, CIB2, CIMAP3, CISH, CITED4, CKMT1A, CLCA2, CLCA4, CLDN11, CLDN5, CLDN7, CLDN8, CLGN, CLIC4, CLIC6, CLIP2, CLIP4, CLK4, CLTB, CLUL1, CLXN, CMKLR1, CMTM3, CMTM7, CNIH3, CNN3, CNNM2, CNOT12, CNR1, CNRIP1, CNTFR, CNTN3, CNTNAP2, COCH, COL13A1, COL16A1, COL17A1, COL22A1, COL23A1, COL2A1, COL5A2, COL5A3, COL6A2, COL6A3, COL8A1, COL8A2, COMMD3-BMI1, COPS8, CORO1A, CORO2A, CORO2B, COXFA4L2, COXFA4L3, CPA6, CPAMD8, CPE, CPEB4, CPM, CPT1B, CPT1C, CPXCR1, CRABP2, CRACR2A, CRAT, CRB3, CRCT1, CREB5, CREBRF, CRIP3, CRISPLD1, CRYBG1, CRYZL2P-SEC16B, CSF3, CSMD1, CSMD2, CSMD3, CST3, CST6, CSTA, CTAG1B, CTDSPL, CTF1, CTIF, CTNNBIP1, CTSF, CTSH, CTSK, CTSV, CUEDC2, CUL9, CUX2, CX3CL1, CXCL1, CXCL14, CXCL2, CXCL3, CXCR2, CYB5R2, CYFIP2, CYGB, CYP1A1, CYP27B1, CYP2J2, CYP2U1, CYP46A1, CYP4B1, CYP4F2, CYP4F22, CYRIA, CYTH3, CYYR1, DACH2, DACT2, DACT3, DAPL1, DAPP1, DBNDD1, DBNDD2, DCBLD2, DCDC2, DCHS1, DCHS2, DCP1B, DDIT3, DDO, DDX3Y, DDX43, DEF6, DEF8, DEFB134, DEGS2, DENND1C, DENND6B, DEPP1, DERL3, DGKA, DHRS1, DHRS2, DIPK1A, DIPK1B, DIRAS1, DISC1, DISP3, DKK3, DLC1, DLG1, DLK2, DLX5, DMC1, DMGDH, DMRT2, DNAAF11, DNAAF9, DNAH11, DNAH3, DNAH6, DNAH9, DNAI1, DNAI3, DNAJB2, DNAJB5, DNAJB9, DNAL4, DNASE1L1, DNER, DNM1, DNM3, DOC2A, DOCK4, DOCK6, DOP1B, DPF3, DPP4, DQX1, DRC11, DRC12, DRC3, DRD2, DSC2, DSC3, DSCAM, DSE, DSG3, DSP, DSTN, DTX3, DUOX1, DUOX2, DUOXA1, DUSP1, DUSP10, DUSP14, DUSP15, DUSP18, DUSP23, DUSP6, DUSP7, DYNAP, DYSF, DZANK1, EBF4, ECHDC2, ECHDC3, ECM1, ECSCR, ECT2L, EDA2R, EDARADD, EDDM13, EDN1, EDNRA, EFEMP2, EFHB, EFNA3, EFNB1, EFNB3, EFS, EGR1, EGR3, EHBP1, EHD2, EHD3, EHF, EIF1AY, EIF4E3, EIF4EBP3, ELK3, ELMO3, ELMOD3, ELOVL2, ELOVL4, EMB, EMID1, EN1, ENDOD1, ENHO, ENKD1, ENPP3, ENPP4, ENPP5, ENTPD2, ENTPD3, ENTPD6, EOGT, EPB41L4B, EPB41L5, EPG5, EPHA1, EPHB3, EPN3, EPS8L1, EQTN, ERAP2, ERBB3, ERCC1, EREG, ERICH5, ERRFI1, ERVMER34-1, ESRP1, ETFBKMT, ETHE1, ETNK2, ETS1, EVA1A, EVA1B, EVC, EVC2, EVL, EXD1, EXO5, EXOC3L2, EXTL1, EXTL3, EYA2, F2R, FAAH, FADS2, FADS3, FAM110A, FAM110B, FAM110C, FAM117A, FAM131B, FAM13C, FAM149A, FAM161B, FAM171A1, FAM171B, FAM174B, FAM181B, FAM193B, FAM20C, FAM221A, FAM228B, FAM229B, FAM24B, FAM3D, FAM43B, FANCE, FANCF, FAP, FAR2, FAT2, FAXDC2, FBLIM1, FBLL1, FBLN2, FBXL7, FBXO15, FBXO16, FBXO32, FBXO6, FBXW7, FCGBP, FCGR2B, FCGRT, FCHSD1, FCRLA, FER1L5, FER1L6, FETUB, FEZ1, FGD4, FGF1, FGF11, FGF14, FGF9, FGFBP1, FGFR2, FHDC1, FHIP2B, FHIT, FHL3, FHOD3, FIGNL2, FKBP10, FKBP1B, FKBP5, FLG2, FLI1, FLNC, FLRT2, FLRT3, FLT3LG, FLT4, FMN1, FMNL3, FN1, FNDC4, FNIP2, FOLR3, FOS, FOXA3, FOXB1, FOXD1, FOXI3, FOXP1, FPR1, FRG2, FRG2C, FRMD4A, FRMD4B, FRMD5, FRMD6, FRMPD2, FSBP, FSD1, FST, FSTL1, FUT1, FUT3, FUZ, FXYD6-FXYD2, FYN, G0S2, GAA, GAB1, GABBR1, GABBR2, GABRP, GADD45A, GADD45B, GADD45G, GAL3ST4, GALC, GALNT13, GALNT14, GALNT17, GALNT18, GALNT3, GALNT4, GALNT5, GAMT, GARIN5A, GAS2, GAS6, GASK1A, GASK1B, GAST, GBGT1, GBP6, GCNT1, GCNT4, GCSAM, GDF15, GDF5, GDF9, GFI1B, GGN, GGT5, GGT6, GGT7, GHR, GID4, GIMAP2, GIMAP8, GJA1, GJB2, GJB3, GJB4, GJB6, GLB1L2, GLB1L3, GLDC, GLI1, GLIPR1L2, GLMP, GLS2, GLT8D2, GLUL, GM2A, GMPR, GNA15, GNB3, GNG3, GNG7, GOLGA6L4, GOLGA8H, GOLGA8J, GOLGA8K, GOLGA8O, GPANK1, GPAT2, GPC3, GPC4, GPC6, GPCPD1, GPNMB, GPR132, GPR137B, GPR143, GPR146, GPR153, GPR162, GPR173, GPR19, GPR27, GPR4, GPR68, GPR85, GPRASP2, GPRC5D, GPRIN2, GPSM3, GPX3, GRAMD2A, GRB14, GREB1, GREM1, GRHL1, GRHL2, GRHL3, GRID2IP, GRIN3B, GRM2, GSAP, GSDMA, GSDMB, GSDMC, GSPT2, GSTA4, GSTO2, GUCA1B, GUCY1B1, GXYLT2, GYG2, H1-0, H3-7, HAND1, HAP1, HAPLN3, HAS1, HASPIN, HBEGF, HCLS1, HDAC11, HDAC9, HEMK1, HEPHL1, HES2, HES6, HHIP, HHIPL1, HID1, HIPK2, HIPK4, HK3, HLA-B, HLA-C, HLA-DOB, HLF, HMGA2, HMGCL, HMGCLL1, HMX2, HOMER2, HOMER3, HOOK1, HOPX, HOXB2, HOXB4, HOXD1, HPCAL4, HRH2, HS1BP3, HS3ST2, HS3ST5, HSD11B1, HSD17B1, HSD17B2, HSD17B3, HSPA1L, HTR4, HTR7, HTRA1, HVCN1, HYI, IAH1, ICA1, ID4, IDH2, IFFO1, IFFO2, IFI27L2, IFITM10, IFNLR1, IGDCC4, IGF2, IGF2BP2, IGFBP2, IGFBP4, IGFBP7, IGFBPL1, IGFL1, IGFL3, IGIP, IGSF9, IKZF2, IL10RA, IL16, IL17B, IL17RD, IL1A, IL1B, IL1R1, IL1RN, IL20, IL20RB, IL21R, IL23A, IL31RA, IL33, IL36G, IL36R, IL6R, IMPG1, INAFM2, INHBA, INKA1, INKA2, INPP4B, INPP5D, INS-IGF2, INSC, INSYN2A, INTS6L, IP6K3, IQGAP2, IRAG2, IRAK3, IRF5, IRF6, IRF8, IRGM, IRS1, IRS2, IRX1, IRX2, IRX6, ISL1, ISM2, ISYNA1, ITGA10, ITGA3, ITGA4, ITGA5, ITGA6, ITGA9, ITGAM, ITGAX, ITGB1, ITGB4, ITGB6, ITGB7, ITPKB, ITPKC, IVL, IZUMO1, IZUMO4, JAG1, JMJD7, JMJD7-PLA2G4B, KANK3, KAT14, KBTBD13, KCNB1, KCNC3, KCND1, KCNG1, KCNJ4, KCNJ5, KCNK6, KCNMA1, KCNMB4, KCNQ2, KCNQ5, KCNS3, KCTD12, KCTD14, KCTD16, KCTD17, KCTD4, KDF1, KDM5D, KDM7A, KDR, KEL, KIAA0040, KIAA1217, KIAA1549L, KIF12, KIF17, KIF1A, KIF26B, KIF3C, KIF5A, KIF5C, KIRREL2, KIT, KIZ, KL, KLC3, KLF10, KLF15, KLF6, KLF7, KLF8, KLF9, KLHDC1, KLHDC8B, KLHL24, KLK1, KLK10, KLK5, KLK7, KLK8, KLK9, KLRC1, KLRG2, KPRP, KRABD1, KRABD3, KRABD5, KRCC1, KREMEN2, KRT1, KRT14, KRT16, KRT17, KRT19, KRT23, KRT31, KRT5, KRT6A, KRT6B, KRT6C, KRT7, KRT71, KRT75, KRT76, KRT79, KRTCAP3, KRTDAP, LACC1, LAD1, LAMA1, LAMA3, LAMA4, LAMC2, LAMP3, LANCL3, LARGE2, LARP6, LAYN, LBH, LCAT, LCE1B, LCE1C, LCE1E, LCE1F, LCE3D, LCE3E, LDAF1, LDLRAD2, LENG8, LETM2, LGALS1, LGALS7B, LHFPL3, LHX5, LIMD2, LIMK2, LIN28B, LINC02210-CRHR1, LIPE, LIPG, LMAN1L, LMCD1, LMOD1, LMOD2, LMX1B, LOC101927345, LOC102723713, LOC105373146, LOC105376722, LOC107985915, LOC107987423, LOC107987464, LOC728392, LOC728743, LPAR3, LPAR5, LPAR6, LPIN1, LPXN, LRAT, LRATD1, LRFN1, LRIG1, LRRC17, LRRC20, LRRC4, LRRC43, LRRC4C, LRRC73, LRRC75B, LRRC8A, LRRFIP1, LRRN4, LTB, LTBP2, LURAP1, LXN, LY6G6C, LY75, LYL1, LYNX1, LYPD6B, LYRM9, LYST, LZTS1, LZTS2, LZTS3, MACC1, MACROD2, MACROH2A2, MAF, MAFB, MAFF, MAGED1, MAGED4, MAGED4B, MAGEE1, MAGEH1, MAGI2, MAML2, MANSC1, MAOA, MAP10, MAP1B, MAP1LC3A, MAP2, MAP3K6, MAP3K7CL, MAP3K9, MAP4K4, MAP7D1, MAP7D2, MAPK11, MAPK13, MAPK6, MAPK8IP1, MAPK8IP2, MAPKBP1, MARCO, MARK4, MARVELD3, MAST4, MATN3, MBD1, MCC, MCF2L2, MCMDC2, MCOLN3, MCRIP1, MDFI, MDK, MDM2, MEIOC, MEIS3, MERTK, MEX3A, MEX3C, MFAP2, MFGE8, MFSD2A, MGARP, MGAT1, MGAT3, MGMT, MIA, MICAL1, MICAL2, MICB, MICU3, MIOX, MIX23, MKRN2OS, MKX, MLLT10, MLLT11, MLPH, MME, MMP1, MMP11, MMP14, MMP19, MMP9, MNMIP1, MOB1B, MOB3A, MOCS1, MOK, MORN3, MOXD1, MPO, MPZ, MRAP2, MRAS, MRC2, MRGPRX3, MRGPRX4, MSI1, MSMO1, MST1, MT1A, MT1E, MT1F, MT1X, MT2A, MTMR7, MTMR8, MTSS1, MTSS2, MTTP, MTURN, MUC15, MUC19, MVD, MXRA7, MYBPHL, MYCBPAP, MYCL, MYEF2, MYH14, MYH16, MYO1B, MYO1D, MYO5B, MYOZ2, MYOZ3, MYRFL, MYSM1, MYT1, MYZAP, N4BP3, NAA11, NAB2, NACAD, NAGS, NALF1, NALF2, NANOS1, NAP1L2, NAPSA, NATD1, NAV1, NAV2, NAV3, NCF1, NCK2, NCMAP, NDN, NDRG2, NDST1, NDUFS4, NECTIN4, NEFL, NEFM, NEIL1, NEMP2, NETO1, NEURL1B, NEURL2, NFATC4, NFIB, NFIX, NFKBIZ, NGEF, NGFR, NHLH2, NHLRC1, NID1, NINL, NIPAL2, NIPAL4, NISCH, NKPD1, NLGN4Y, NLRP10, NLRP3, NMB, NME3, NME4, NMNAT2, NMNAT3, NMUR1, NOD2, NODAL, NOTCH1, NOTCH3, NOTCH4, NOVA1, NOVA2, NOXA1, NPAS1, NPC1, NPHP1, NPIPA1, NPIPA3, NPIPA8, NPIPB2, NPPC, NPTX2, NPW, NR2E1, NR3C2, NRCAM, NRGN, NRIP3, NRP1, NRSN2, NSG1, NT5C1A, NT5DC2, NTF3, NTF4, NTM, NTN1, NTNG1, NUDT10, NUDT11, NUDT17, NUDT18, NUDT8, NUPR1, NUTM2B, NWD1, NXPH3, NYNRIN, OGFRL1, OLFM2, OLFML3, ONECUT3, OOEP, OPRK1, OPRL1, OPTN, OR10A3, OR10A6, OR1F1, OR2H2, OR7A5, ORAI2, OSBPL6, OSCAR, OSR1, OTP, OVCH2, OVOL1, OXTR, P2RY1, P2RY2, P3H3, P4HA2, P4HA3, PABPC1L, PAG1, PAK1, PALM2AKAP2, PALM3, PAMR1, PAN2, PAQR7, PARD3, PARD6G, PARP11, PBDC1, PCBD1, PCBP3, PCBP4, PCDH18, PCDHA11, PCDHA13, PCDHAC1, PCDHAC2, PCDHB5, PCDHB8, PCDHGA12, PCDHGA2, PCDHGA4, PCDHGA6, PCDHGA8, PCDHGB3, PCDHGB4, PCDHGB5, PCDHGC3, PCDHGC4, PCDHGC5, PCED1A, PCLO, PCP2, PCP4L1, PCSK1N, PCYOX1L, PDCD1LG2, PDE4DIP, PDGFB, PDGFC, PDLIM2, PDLIM4, PDPN, PDX1, PDZK1IP1, PDZRN3, PEAR1, PEBP4, PELI1, PER1, PER3, PFN4, PGAM2, PGF, PGLYRP3, PHACTR3, PHC1, PHEX, PHF1, PHF24, PHLDA3, PHLDB1, PHLDB3, PI4K2A, PIANP, PID1, PIGR, PIGZ, PIK3CD, PIK3CG, PIK3IP1, PIK3R1, PIK3R5, PIM1, PIP5KL1, PIWIL4, PKDREJ, PKNOX2, PKP1, PLA2G2F, PLA2G4B, PLA2G4E, PLA2G7, PLA2R1, PLAAT1, PLAT, PLAU, PLB1, PLCB4, PLCD1, PLCH2, PLD5, PLEKHA4, PLEKHF1, PLEKHG2, PLEKHG3, PLEKHG4B, PLEKHG5, PLEKHG6, PLEKHH2, PLEKHM1, PLEKHO2, PLIN2, PLK3, PLPP4, PLPP5, PLSCR2, PLSCR3, PLTP, PLXDC2, PLXNA3, PLXNB1, PLXNB3, PMEPA1, PMFBP1, PNCK, PNLIPRP3, PNMA8A, PNPLA3, PNPLA5, PODNL1, POLH, POLI, POLM, POPDC1, PORCN, POU2F2, POU3F1, POU5F1, PPARD, PPBP, PPM1E, PPM1J, PPP1R13L, PPP1R14A, PPP1R14C, PPP1R15A, PPP1R16B, PPP1R18, PPP2R5B, PRCD, PRDM5, PRDM8, PRICKLE2, PRKCH, PRKCQ, PRLR, PRMT8, PRNP, PROCA1, PROCR, PROM2, PROSER2, PRPF40B, PRPH, PRR15L, PRR18, PRR36, PRRX2, PRSS22, PRSS3, PRSS8, PRUNE2, PRX, PSD3, PSORS1C1, PSORS1C2, PSTPIP1, PSTPIP2, PTAFR, PTCHD4, PTGER2, PTHLH, PTK2B, PTK7, PTPN22, PTPRA, PTPRE, PTPRM, PTPRN2, PTPRO, PTPRZ1, PXDC1, PXDN, PXDNL, PXT1, PYCARD, PYGB, PYHIN1, QPCT, QPRT, R3HDM2, RAB15, RAB18, RAB24, RAB25, RAB38, RAB39B, RAB3A, RAB3B, RAB44, RAB7B, RAC3, RAD51AP2, RADX, RAI14, RAMP1, RAMP2, RAPGEF3, RARG, RARS1, RASAL1, RASAL2, RASEF, RASGRF1, RASGRF2, RASL10B, RASL11B, RASSF4, RBBP8NL, RBCK1, RBFOX3, RBM24, RBMS3, RBP1, RBP5, RBP7, RCAN3, RCN3, RCSD1, REEP2, RELL2, RET, RFLNA, RFNG, RFTN1, RGCC, RGL1, RGMA, RGP1, RGPD8, RGS10, RGS12, RGS14, RGS17, RGS20, RGS3, RGS5, RGS9, RHBDD1, RHBDF2, RHBDL2, RHBDL3, RIC3, RIMS2, RINL, RIPPLY2, RIPPLY3, RLBP1, RLN1, RLN2, RNASE7, RND2, RNF144B, RNF152, RNF157, RNF170, RNF175, RNF227, RNF39, RNLS, ROBO3, RORA, RP1, RPL17, RPL17-C18orf32, RPL3L, RPS4Y1, RPS6KA2, RPS6KA6, RPS6KL1, RPTN, RRAD, RRAGD, RRAS, RSPO4, RTKN, RTL5, RTL8B, RTN1, RTN2, RTTN, RUNDC3A, RUSC2, RYBP, S100A1, S100A12, S100A14, S100A2, S100A7, S100A8, S100A9, S1PR3, S1PR5, SAA1, SAA2, SAA2-SAA4, SACK1B, SACK1F, SACK1G, SALL1, SALL2, SAMD14, SAMD5, SAMSN1, SAP25, SAPCD1, SAT1, SAXO2, SBK1, SBSN, SCAMP5, SCAPER, SCEL, SCG5, SCGB2B2, SCIMP, SCN11A, SCN2A, SCN3B, SCN4B, SCN5A, SCN7A, SCN8A, SCNN1A, SCNN1B, SCNN1G, SCUBE3, SDC1, SDC4, SDCBP2, SDHAF4, SDK2, SDR42E1, SDR9C7, SDSL, SEC14L2, SEC14L6, SEC16B, SELENOM, SELENOV, SELENOW, SEMA3E, SEMA3F, SEMA4A, SEMA4G, SEMA6B, SEMA7A, SEPTIN4, SERHL2, SERPINA1, SERPINA3, SERPINB12, SERPINB13, SERPINB5, SERPINB7, SERPINB8, SERPINE1, SERTAD1, SESN1, SESN2, SEZ6L2, SFN, SFRP1, SGK2, SH2D4B, SH2D5, SH3BGR, SH3BGRL3, SH3GL3, SH3PXD2A, SH3PXD2B, SH3RF2, SH3TC1, SH3YL1, SHANK1, SHC1, SHC2, SHE, SHF, SHISA4, SHISA9, SHROOM2, SHROOM4, SIDT1, SIM1, SIRPA, SIRPB1, SIRPB2, SLAMF7, SLC12A4, SLC13A3, SLC15A1, SLC16A14, SLC16A2, SLC16A9, SLC17A7, SLC19A3, SLC20A2, SLC22A15, SLC22A17, SLC22A3, SLC24A1, SLC24A2, SLC24A3, SLC24A4, SLC25A18, SLC25A34, SLC25A42, SLC26A2, SLC26A9, SLC27A1, SLC27A6, SLC29A4, SLC2A10, SLC2A11, SLC2A12, SLC2A14, SLC2A3, SLC2A9, SLC30A2, SLC30A4, SLC31A2, SLC37A2, SLC38A5, SLC38A9, SLC39A13, SLC39A4, SLC43A1, SLC44A2, SLC44A4, SLC45A1, SLC4A11, SLC4A3, SLC4A8, SLC5A1, SLC6A11, SLC6A14, SLC6A15, SLC6A20, SLC75A1, SLC7A8, SLC8A1, SLC8A2, SLC9A1, SLC9A5, SLC9C2, SLIT3, SLITRK6, SLMAP, SLX4IP, SMAGP, SMARCA1, SMIM10L2A, SMIM10L2B, SMIM17, SMIM29, SMIM3, SMIM5, SMO, SMOC2, SMPDL3B, SMTN, SMTNL2, SMURF2, SNAI2, SNCA, SNCB, SNPH, SNX18, SNX33, SOCS1, SORBS2, SORL1, SOWAHA, SOWAHB, SOX30, SOX4, SOX8, SOX9, SPAG16, SPAG4, SPAG8, SPARC, SPATA18, SPATA6, SPATA6L, SPATA7, SPATC1L, SPDEF, SPDYE18, SPDYE2B, SPEF2, SPEG, SPHK1, SPIN2A, SPINK2, SPINT1, SPIRE1, SPMAP2, SPMIP2, SPMIP5, SPMIP8, SPMIP9, SPOCD1, SPRED3, SPRR1A, SPRR1B, SPRR2A, SPRR2D, SPRR2E, SPRR2F, SPRR2G, SPRR3, SPRR4, SPRY4, SPSB2, SPTB, SPTLC3, SQLE, SQOR, SRC, SRGAP3, SRPX, SRRM3, SRSF12, SSPN, SSUH2, ST3GAL6, ST6GAL1, ST6GALNAC2, ST6GALNAC5, ST8SIA1, ST8SIA6, STAC2, STAP2, STARD10, STARD4, STARD5, STARD9, STAT4, STEAP1, STEAP1B, STEAP2, STIMATE, STK11, STK16, STK17B, STK32B, STMN3, STOML1, STON1, STON2, STX5, SUCLG2, SUGCT, SULF2, SULT1E1, SULT2B1, SUSD3, SUSD4, SUSD6, SV2A, SYCP2L, SYN1, SYNDIG1L, SYNGAP1, SYT11, SYT14, SYT3, SYT5, SYT7, TAB3, TACSTD2, TAF5, TAFA3, TAGAP, TAGLN3, TANC2, TAS2R5, TBC1D2, TBC1D20, TBC1D2B, TBC1D3C, TBKBP1, TBL1Y, TBX6, TBXAS1, TCEAL3, TCEAL7, TCEAL8, TCF7, TCF7L1, TCHH, TCN2, TDRD1, TDRD10, TDRKH, TDRP, TEF, TENM2, TENM4, TENT5B, TERB1, TERT, TESK2, TET1, TEX15, TFCP2L1, TFPI2, TGFA, TGFB1I1, TGFB2, TGFBI, TGFBR1, TGM1, TGM4, TGM5, TGM7, THBD, THBS1, THBS3, THBS4, THEMIS2, THNSL2, THOC3, THSD1, THY1, TIPE3, TLCD3B, TLE4, TLL2, TLR2, TLR5, TLX2, TM6SF1, TM7SF2, TMBIM1, TMC4, TMCC2, TMCC3, TMED7-TICAM2, TMEFF1, TMEM121, TMEM121B, TMEM125, TMEM130, TMEM132B, TMEM144, TMEM145, TMEM150A, TMEM150B, TMEM150C, TMEM151A, TMEM154, TMEM169, TMEM178A, TMEM191C, TMEM200A, TMEM200B, TMEM216, TMEM220, TMEM229B, TMEM240, TMEM25, TMEM265, TMEM38A, TMEM40, TMEM51, TMEM54, TMEM59L, TMEM61, TMEM63C, TMEM71, TMEM74B, TMEM86A, TMEM8B, TMEM98, TMF1, TMOD2, TMPRSS11D, TMPRSS11E, TMPRSS13, TMSB10, TMSB15B, TMSB4Y, TNC, TNFRSF10B, TNFRSF10C, TNFRSF10D, TNFRSF11A, TNFRSF14, TNFRSF1B, TNFRSF6B, TNFRSF8, TNFSF11, TNFSF12, TNIP1, TNIP3, TNNI1, TNNI2, TNNT1, TNS1, TNS2, TNS4, TP53I3, TP53INP1, TP53TG3D, TP53TG5, TPM2, TPST2, TRAF3IP2, TRAM1L1, TRAM2, TREM2, TREML1, TRIB3, TRIL, TRIM22, TRIM35, TRIM4, TRIM46, TRIM50, TRIM6-TRIM34, TRIM61, TRIM69, TRIM7, TRIM8, TRIM9, TRIML2, TRNP1, TRO, TRPC1, TRPM4, TSC22D3, TSHZ3, TSLP, TSPAN18, TSPAN31, TSPAN33, TSPAN5, TSPOAP1, TSPYL5, TSSK3, TSTD1, TTBK2, TTC12, TTC21A, TTC22, TTC39B, TTC7B, TTC9, TUB, TUBA1A, TUBAL3, TUBB3, TUBB6, TUBB8B, TUFT1, TULP1, TUSC3, TWIST2, TYRP1, UAP1L1, UBE2F, UBOX5, UBTD1, UBXN1, UCHL1, UGCG, ULK2, UNC45B, UNC5A, UNC5CL, UNC79, UPK1B, UPK2, UPK3BL1, UPK3BL2, UPP1, URGCP-MRPS24, USH1G, USP44, USP51, USP9Y, UTY, VANGL2, VASH1, VCAN, VEGFA, VGLL1, VLDLR, VNN1, VPS35L, VPS37D, VSIG1, VSIG2, VSNL1, VSTM2L, VTCN1, VWA1, VWA2, WBP1, WDFY1, WDFY2, WDFY4, WDR17, WDR54, WFDC12, WFDC5, WIPI1, WNK2, WNK3, WNT3A, WNT4, WNT7A, WSCD1, WTIP, XDH, XG, XKR6, XKR8, YBX2, YPEL1, YPEL2, YPEL3, YPEL4, ZBED2, ZBTB16, ZBTB22, ZBTB42, ZBTB8B, ZC3H12A, ZC3H6, ZC4H2, ZDHHC1, ZFAND3, ZFHX2, ZFHX4, ZFP28, ZFP3, ZFP36, ZFP36L1, ZFP36L2, ZFP37, ZFP69, ZFP82, ZFP90, ZFP92, ZFY, ZFYVE1, ZFYVE21, ZHX2, ZIK1, ZKSCAN7, ZMAT3, ZMYND15, ZMYND8, ZNF132, ZNF133, ZNF135, ZNF141, ZNF185, ZNF197, ZNF214, ZNF215, ZNF22, ZNF229, ZNF234, ZNF25, ZNF256, ZNF277, ZNF280B, ZNF284, ZNF285, ZNF287, ZNF302, ZNF311, ZNF32, ZNF329, ZNF334, ZNF337, ZNF345, ZNF347, ZNF354A, ZNF354B, ZNF354C, ZNF382, ZNF385B, ZNF385C, ZNF391, ZNF396, ZNF404, ZNF415, ZNF425, ZNF43, ZNF433, ZNF439, ZNF442, ZNF461, ZNF470, ZNF471, ZNF485, ZNF486, ZNF491, ZNF501, ZNF502, ZNF506, ZNF514, ZNF516, ZNF525, ZNF528, ZNF532, ZNF540, ZNF549, ZNF555, ZNF563, ZNF568, ZNF569, ZNF570, ZNF571, ZNF572, ZNF577, ZNF578, ZNF581, ZNF582, ZNF583, ZNF585A, ZNF585B, ZNF594, ZNF599, ZNF606, ZNF608, ZNF610, ZNF619, ZNF620, ZNF621, ZNF624, ZNF626, ZNF649, ZNF654, ZNF658, ZNF66, ZNF660, ZNF664-RFLNA, ZNF665, ZNF667, ZNF671, ZNF677, ZNF681, ZNF682, ZNF69, ZNF699, ZNF70, ZNF71, ZNF711, ZNF717, ZNF718, ZNF730, ZNF732, ZNF737, ZNF738, ZNF747, ZNF750, ZNF763, ZNF772, ZNF773, ZNF790, ZNF792, ZNF793, ZNF808, ZNF829, ZNF83, ZNF836, ZNF841, ZNF844, ZNF846, ZNF85, ZNF850, ZNF853, ZNF862, ZNF878, ZNF879, ZNF880, ZNF883, ZNF90, ZNF93, ZPLD1, ZSCAN1, ZSCAN12, ZSCAN18, ZSCAN23, ZSCAN29, ZSCAN4, ZSWIM7

Column: ADVS-11-2402457-s001.xlsx-Sheet1-P20_down
Genes (719): A2M, AASS, ABAT, ABCA13, ABCA4, ABHD14A-ACY1, ABLIM2, ACE, ACE2, ACOXL, ACP5, ACTC1, ACTG2, ADAM22, ADARB2, ADCY5, ADGRG1, ADGRG2, ADGRG3, ADRA2B, ADRA2C, AGR2, AJAP1, AKR1D1, ALOXE3, ALPG, ALPI, ALPP, AMHR2, ANK3, ANKLE1, ANO7, ANTXRL, ANXA9, AOC1, AOC3, APOBEC2, APOC3, APOD, APOE, ARHGAP11A-SCG5, ARHGAP11B, ARHGAP8, ARID3A, ARL11, ARL14EPL, ARL9, ART5, ASAH2, ASB9, ASCL2, ASIC3, ASPHD2, ASTL, ATF7-NPFF, ATG9B, ATP1A3, AUTS2, B3GAT1, B4GALNT1, B4GALNT3, BATF3, BCL7A, BHLHA15, BICDL1, BMF, BMP2, BMP6, BOLA2, BRSK2, C11orf86, C16orf86, C1QTNF1, C1orf210, C20orf202, C22orf15, C2CD4D, C4BPA, CACNA1I, CACNB4, CAMK2A, CAMSAP3, CASP9, CCDC152, CCDC187, CCDC78, CCDC92B, CCNA1, CD22, CD86, CDH12, CDH16, CDHR2, CDK5R1, CDX1, CEACAM20, CEACAM6, CEBPA, CECR2, CELF6, CERS1, CFAP61, CFI, CGA, CGB3, CHADL, CHRFAM7A, CHRNA3, CHRNA4, CHRNA9, CHRND, CILP2, CIMAP1C, CKMT1A, CLDN3, CLDN9, CLEC12A, CLEC18C, CLIC5, CLSTN2, CNGB1, CNIH2, CNTD1, CNTN4, COBL, COL1A1, COL21A1, COL26A1, CPLX1, CPLX3, CPNE4, CPS1, CPVL, CREG2, CRHR2, CRIP1, CRTC3, CRYGS, CSDC2, CSF1R, CSGALNACT1, CTRL, CTSH, CXCL16, CYB5R2, CYP27B1, CYP4A11, DAB2, DACT2, DBNDD1, DCAF4L1, DCAF8L2, DEFB1, DENND2A, DES, DHDH, DHRS2, DIRAS1, DLG2, DLL1, DLL4, DLX2, DLX3, DLX4, DLX6, DMPK, DNAAF1, DNAH3, DNAJC12, DNMT3L, DPP6, DRGX, DUSP2, DUX4, ECEL1, ECT2L, EFCAB3, EFNA2, EFR3B, EGF, EIF3CL, ELL3, ELMO1, ELMO3, EMID1, ENTREP1, EPB41L4A, EPCAM, EPHA1, EPS8L3, ERBB3, ERVH48-1, ERVV-2, ESPNL, ESRP1, EVPLL, FA2H, FAAH2, FABP6, FAM178B, FAM222A, FAM25C, FAM25G, FAM3B, FAM81A, FBLN5, FCAR, FCRLA, FGF17, FGF19, FGFR2, FGL1, FILIP1, FITM1, FNDC4, FOLR1, FOXA1, FOXD4, FOXD4L5, FOXI1, FOXI3, FOXN1, FOXO4, FRG2B, FRG2C, FRY, FSBP, FSCN3, FSTL4, FUT3, GAL3ST2, GAL3ST4, GALM, GALNT18, GAS1, GAST, GCHFR, GCNT3, GDAP1, GDF1, GDF6, GDPD1, GDPD3, GFI1B, GFY, GGT1, GGTLC2, GHDC, GJB2, GLB1L2, GNAO1, GOLGA6L4, GOLGA8A, GPLD1, GPR141, GPR143, GPR37, GPR50, GPRIN3, GRAMD2A, GRIK5, GRK7, GRM3, GRM4, GRTP1, GSTM2, GUCY2D, GYG2, H4C11, HCAR3, HEY1, HIGD1C, HMGCS1, HMOX1, HNF4A, HOMER2, HORMAD1, HOXA4, HRG, HRK, HRNR, HSD17B7, HSD3B1, HSFX4, HSPA1L, HSPA2, HSPB7, HSPB8, HTR2C, HTR3A, HTRA3, ID2, IGF1R, IGF2BP1, IGFN1, IGSF6, IGSF9, IL16, IL17RB, IL18R1, IL1R2, IL20RA, IL22RA2, IL23A, IL2RB, ILDR1, INAVA, INHA, INHBB, INKA2, INS, ITGA11, ITGAM, ITGB3, ITPKA, KANK4, KBTBD11, KCNF1, KCNH2, KCNJ13, KCNS3, KCNV2, KDF1, KLHDC7A, KLK5, KLK6, KLK7, KLRG2, KLRK1, KPNA7, KRT13, KRT19, KRT6C, KRT78, KRT83, KRTAP4-1, KSR2, LAMP3, LARGE2, LCK, LCN2, LCP1, LDHAL6B, LDLRAD1, LDLRAD2, LEAP2, LILRA3, LMTK1, LNP1, LOC102723655, LOC105373989, LOC105377805, LOC105379417, LOC107987464, LONRF2, LRG1, LRRIQ1, LRTM3, LSR, LTK, LY6G5B, LY6G5C, LYPD4, LYPD6B, MAB21L4, MAEL, MAFA, MAFB, MAG, MAGEB17, MAP2K6, MAP7, MAPK4, MAPK8IP2, MARCHF3, MARCO, MARCOL, MARVELD3, MASP1, MBNL3, MEF2C, MEIOB, MEIOC, MEOX1, MFAP3L, MFAP4, MGAT4A, MLLT3, MMP12, MMP14, MMP15, MMP23B, MMP8, MMP9, MOV10L1, MPIG6B, MPP3, MRC2, MREG, MSI2, MT1B, MTUS1, MTUS2, MUC13, MUC4, MYB, MYCN, MYH14, MYH7B, MYLK3, MYO15B, MYO1D, MYO5C, MYO7A, MYT1L, NCCRP1, NCF4, NDRG2, NEDD9, NEU4, NFATC1, NKAIN4, NKX2-8, NLRP11, NLRP4, NOS3, NOTUM, NPC1L1, NPHS1, NPNT, NPR2, NPTX1, NPTX2, NRCAM, NRG4, NTN1, NUTM1, OLFM2, OLFML3, OTUD7A, OTULINL, OVGP1, OVOL1, OVOL2, OXCT2, P2RX2, P2RY6, PAGE1, PAK6, PCDH12, PCDHB1, PCDHB12, PCDHB2, PCDHGA12, PCK1, PCSK1N, PDE4B, PDZK1, PECAM1, PELI2, PGBD5, PGC, PHETA2, PIK3C2G, PIK3CD, PLA2G3, PLA2G4A, PLA2G4F, PLCB1, PLCH1, PLEKHB1, PLEKHG1, PLEKHO1, PLIN5, PLSCR4, PMEL, POF1B, POPDC2, POU3F2, PPARGC1A, PPP1R1B, PRAP1, PRG4, PRKAR2B, PRR15L, PRR20G, PRRG2, PRRG4, PRSS1, PRSS12, PRSS16, PRSS22, PRSS36, PRSS56, PRSS8, PRTG, PSAPL1, PTGES3L, PTPRB, PTPRR, PXDN, PXYLP1, PYCARD, PZP, QPRT, RAB11FIP4, RAB17, RAB19, RAB40B, RARRES2, RASD1, RASGEF1A, RASGRP2, RASIP1, RBM11, RBPMS2, RDH16, REEP1, RETREG1, RFPL4AL1, RFX8, RGCC, RHOV, RIMBP2, RIPOR3, RND1, RNF103-CHMP3, RNF112, RNF223, ROBO1, RORC, RPP25, RPRM, RPS6KA2, RRAD, RTN4RL2, RYR3, S100A14, S100A9, S1PR3, S1PR4, SALL4, SAMD11, SBK1, SBK2, SCG5, SCGB3A2, SCN8A, SELENOP, SEMA5A, SEMA6C, SEMA6D, SEPTIN3, SEPTIN4, SERINC4, SFMBT2, SFTPD, SGK1, SGK3, SGPP2, SHD, SHE, SHH, SHISA7, SIX2, SLA, SLC16A10, SLC17A9, SLC25A41, SLC26A9, SLC27A2, SLC28A3, SLC35F1, SLC38A5, SLC41A2, SLC43A2, SLC51B, SLC6A19, SLC6A4, SLC7A2, SLC7A7, SLC8B1, SLC9A2, SMCO4, SMIM10, SMIM22, SMIM24, SMPDL3A, SMPDL3B, SNCA, SNRPN, SNTG2, SNURF, SOAT2, SORBS1, SORCS1, SOWAHD, SOX2, SOX4, SPANXB1, SPATA17, SPDYA, SPINK1, SPINK13, SPINT1, SPMIP9, SPOCK2, SPP1, SPRR2D, SPTB, SPX, SQLE, ST14, ST6GAL1, STAB1, STAT5A, STOX2, SULT1E1, SYCP2L, SYK, SYNDIG1L, SYNE4, SYTL4, TAS2R5, TBC1D3K, TC2N, TCAP, TCIM, TDG, TECTA, TEX13C, TEX14, TFF1, TFRC, THEM5, TICAM2, TJP3, TLE2, TM4SF5, TMC4, TMEM125, TMEM168, TMEM170B, TMEM176B, TMEM238L, TMEM47, TMEM62, TMEM86A, TMOD2, TMPRSS6, TNFRSF11A, TNFRSF18, TNFSF13B, TNFSF9, TNNC1, TNNI2, TNNT3, TNS1, TP53I11, TP53TG3, TP53TG3B, TPH1, TPO, TPSG1, TRIM10, TRIM15, TRIM31, TRIM40, TRIM54, TRPV6, TSPAN12, TSPAN13, TSPAN19, TSPAN33, TTC22, TTC23L, TTC6, TUBB1, TYRO3, UGT1A6, UNC5CL, UNC93A, UPK1B, USH1C, USP2, UTS2, VASH2, VAX1, VEGFD, VIL1, VIP, VIPR2, VLDLR, VPREB3, VTN, VWA7, WDR97, WIPF1, WNT3A, WNT6, WNT9B, WSCD1, ZBED1, ZC3H12B, ZDHHC1, ZDHHC21, ZDHHC23, ZFP42, ZG16, ZMYND15, ZNF100, ZNF117, ZNF165, ZNF268, ZNF474, ZNF605, ZNF69, ZNF705D, ZNF831
